Paper: PMC5517520 (part 20 of 64)
Source: Rummagene, which extracts columns of genes from supplementary tables. Genes are given as human symbols even where the study used another organism, and not in the table's order.

Column: 41598_2017_5960_MOESM5_ESM.xlsx-Supplementary_Table_5-Unnamed_134
Caption: (PKSP) search to identify novel putative substrates of these kinases. The resulting search produced 1234**5**  Supplementary Table 5
Genes (392): BLTP2, MUC12, RNF220, SNAP91, ARID2, HCN4, ANGPTL6, RASSF7, BRD2, GATM, SCAF8, NTRK3, SPEG, PPP1R3D, NFATC2, EPAS1, NAXE, IRS2, KIF3A, MEPE, TTBK2, AKNA, DAZ4, PKD1, THRAP3, NHS, BRWD1, PWWP2B, TNIK, UVSSA, SEMA3F, NKX6-1, SCN9A, C8orf34, C20orf204, PCSK4, GOLGA3, FAM117B, SYN2, PPP1R26, ING3, TLE3, DMWD, ATP13A4, KDM6B, CACNA1A, PHRF1, MUC3A, PXN, SRRM3, KANK4, MTUS1, WIPI1, FBXL19, CBLL1, NKTR, CPAMD8, MPHOSPH9, NACA, HOOK3, FNBP1, PRDM2, ZBTB4, SAMD11, SRRM1, CNOT12, POC1A, GIGYF2, MED29, NUFIP2, NCAM1, PRPF38A, PDE4DIP, IARS1, DIP2B, CHAT, CYGB, PRMT2IP, ADCY5, FYCO1, ZNF500, ARHGEF5, CARD11, UNC80, FOXF2, ROBO4, FCRL5, TMEM181, INCENP, XRCC1, TIAM1, ATG2B, CLASRP, SMC1A, BCL9L, MUC16, ZNF185, CCDC171, FAM193A, CD93, PRSS33, FAM193B, DYRK1A, CHD3, DOCK4, TENT4A, TRIM14, FCHO1, MAST3, INPP5J, PRSS12, COL15A1, RB1, SHISA2, MEIOSIN, KRT13, ZC3H3, CACNA1I, RBFOX1, AHDC1, EIF4G1, SRSF5, HADH, GLI1, KLHL29, SRRM2, TENM2, MAFB, OLFML3, FAM186A, PARP15, RGMB, B4GALNT4, HDAC7, ARID1A, CHERP, SVIL, SRSF4, ARHGAP22, INPP4A, REM2, SREK1, ARL6IP4, OLIG1, HOXA3, BCLAF1, LDB1, NEUROG1, STK32C, TAF6, RNF44, USP4, AP4B1, DAB2IP, PPP2R3A, ZFHX3, SLC4A11, DYNLRB2, BAZ2B, EIF2AK3, LDB2, EGR1, SLAIN2, HTR3A, KIF13B, NSMCE4A, CCL4L2, NFKBIL1, MLLT6, TRMT1L, UBQLN1, CC2D1A, UNKL, C19orf84, PPP2R5D, CCDC57, OTOP1, MYO18B, TFE3, SFPQ, PPDPF, WAC, PRELID1, NDUFAF5, TMC2, EPM2A, SRSF2, SLC7A10, ADRM1, PLEC, AKAP8, AMBRA1, SMIM10L2B, TSHZ3, CEP170, SFSWAP, MAML1, STRA6, UBE4B, RPRD2, EML1, PHLPP2, ATXN7L1, SLC7A6, SLC22A24, SHROOM2, MATK, FOXI3, IPCEF1, DLG1, IRF2, DAZ2, RNF157, GPRC5C, PLEKHG4B, MUC2, SRSF11, INSIG1, MIDN, TRA2B, CACNG4, PROB1, SOX3, CRTC2, DLAT, SREBF1, DOK2, BHLHE22, MSH6, GPRIN3, MADD, OGG1, TP53BP2, FAM13B, CAMSAP2, GBF1, SON, LYSMD2, MAP4K1, NEDD4L, CACNG2, P2RY4, NAV3, PARP1, ANAPC11, PRRC2A, GPATCH8, SEC24C, LPP, TNKS, RANBP9, PGLYRP2, TAB3, SETD1A, SSC5D, HLF, ZPLD1, VWDE, NUP214, FANCL, AGRN, DNASE2, ACOX2, MYL5, TSC2, ARHGEF35, BEGAIN, KAT6B, MAP1S, PLEKHA4, SP4, FGF5, TCF20, TBX6, ABCC8, SRSF7, SPRED3, PHLDB1, FAM220A, SALL2, PARVA, KMT2D, BFSP2, KMT2B, MED13, OTUD5, TP53BP1, DTL, WASF1, APC, CAMTA2, MAGEL2, MGA, ANKRD65, PCED1A, SCAF1, SYNGAP1, LCP2, PPP1R12A, TBL1Y, C2CD4D, MUC5AC, SRRM4, RIN3, MUC5B, MYO5A, DAZ1, HOXA11, NFYC, SPATA31D1, GAA, SCN5A, ZNF469, NTAQ1, GJA1, SYNJ1, CELSR3, TRIP12, RBL2, HIF1A, CCDC197, DCAF10, FBRS, RSRC1, IRAG1, USP54, TMEM259, HIVEP3, HOXD13, PCCB, EMD, PCDHA8, ZBTB7B, ZNF219, DCP1B, SPTBN2, SRSF6, PRR36, ARMC9, MFN1, CLPTM1, KMT2C, NR1H2, DBNDD2, ANKHD1, ZFP92, POU6F1, PTPN23, ONECUT2, REP15, SLC5A7, SOX15, AFF1, MAP3K11, PCBP2, CASKIN1, SMTN, COL6A3, POU6F2, CIITA, GARRE1, CX3CL1, BARD1, USP36, PRSS50, HID1, MKNK2, C10orf95, ZC3H10, USF3, PKP3, PAK4, SETDB1, ANKHD1-EIF4EBP3, RBM14, SACK1H, DAZ3, BRAF, RBMX2, GIT2, SMIM10L2A, PRKD2, MEGF8, CYB561A3, SHANK1, INSM2, SIK3, VEZF1, SETD1B, SOX4, MS4A12, CACNG8

Column: 41598_2017_5960_MOESM5_ESM.xlsx-Supplementary_Table_5-Unnamed_136
Caption: (PKSP) search to identify novel putative substrates of these kinases. The resulting search produced 1234**5**  Supplementary Table 5
Genes (7): BAG6, KIF3A, TMEM181, RPTOR, CENPT, MAK, CILK1

Column: 41598_2017_5960_MOESM5_ESM.xlsx-Supplementary_Table_5-Unnamed_137
Caption: (PKSP) search to identify novel putative substrates of these kinases. The resulting search produced 1234**5**  Supplementary Table 5
Genes (169): TCTN2, CCDC82, STON1, CD58, TCN1, DUSP29, BAP1, ZC3H12D, KCNT2, GABBR1, TXK, ADAMTSL2, TEAD3, TRAM1L1, ZFP42, UNC13C, GPR34, MAP3K7, FBLN1, SETX, SATB2, SYCP2, LILRB1, GLS, AHI1, PAK6, SUPT16H, SLC8A2, N4BP2L2, ESYT3, MSMO1, DRICH1, RAPSN, TJP3, FPGT-TNNI3K, PPP1R9B, SYNJ2, CCN2, GNL3, CAPN12, XPNPEP1, ACOT11, LIN37, C13orf42, PPP1R9A, RAB29, FHIP2B, HS6ST2, NID2, PTPRH, IRS1, RFESD, TRAPPC9, LILRB3, NOC4L, MEGF11, TGS1, SLC12A6, SH3PXD2A, ANKRD31, CFH, GUCY1B1, SHOC1, ACSS1, FAM53A, TP53BP1, ADPRH, EGFL7, SLC38A4, RFX8, TRMO, ARHGEF33, SYBU, AEBP1, NTRK2, CD34, IARS2, PAX5, PTPN23, SYNE2, IL5RA, CLDN2, ABI1, INSRR, ANKRD17, MYO15A, KIZ, IPO9, ERCC6L2, SCLT1, EIF4B, NTRK3, INSR, FAT2, ZC3H12B, STON1-GTF2A1L, ANKRD13A, SLC44A4, ADGRL2, SLC22A15, DNMT3B, MEGF10, CCDC18, LILRB2, PDPR, PCDHA1, ITGAV, HRNR, CFAP97, SORCS3, DYNC1H1, SEZ6L, MCM7, ZER1, PARP4, MUC1, BRD1, LOXHD1, CSMD2, WSCD2, IGF1R, ENAM, ITGA2B, GFRA1, CDHR5, CDKL1, COL5A1, CCDC60, AQR, HOXB13, NTRK1, SATB1, WHRN, GJC1, CMTM6, SF3B1, PTPRD, CILP, SLC26A1, LILRA6, TG, PAX2, DEUP1, ACP4, FAXC, NHS, SIX4, PIH1D1, ZC3H12C, HAND2, PTPN11, MAPK8IP2, RPS24, NSD2, SLC26A6, CDH13, TP53BP2, VWA3A, FILIP1L, PRPF6, TJP2, TNNI3K, PCDHA3, FBXO10, TARS1, KDM1A, NEB, CLPB, CENPF

Column: 41598_2017_5960_MOESM5_ESM.xlsx-Supplementary_Table_5-Unnamed_138
Caption: (PKSP) search to identify novel putative substrates of these kinases. The resulting search produced 1234**5**  Supplementary Table 5
Genes (2097): EEIG1, DCT, STAT2, CDSN, MED24, LRRC15, SPATA31H1, R3HDM1, IL15RA, P2RX3, ACVR1B, ATXN2L, XPO4, TMEM80, ADAMTS13, KLF18, SOCS4, CBX8, FCRL5, ERCC2, GLI3, RREB1, CPNE6, VGLL2, MCM3AP, MROH2A, LINGO3, HIVEP3, CRTC2, TSKU, PAK1, PCNX2, BCL9L, FBXO38, SYNJ1, ZNF800, ALPK2, PPP2R5D, PTBP3, KIF14, BNC2, WDR90, RLIM, CHPF2, SETD1B, IL10RA, PALM2AKAP2, SYNPO2L, ASB14, KRT26, VCAM1, MAST4, CGB2, TEX10, PARD3, UBR4, SUPT3H, MDC1, COL22A1, XRCC2, OXER1, LCP1, LMNTD2, ZEB1, CDH22, TLN2, TMEM132E, NRIP1, RBP3, MAMLD1, NAV1, MSL3, SLC6A17, TCOF1, SACK1B, SWT1, AMTN, TFAP2D, UNKL, RALGAPA1, HCFC1, BTAF1, ANK2, SLC37A3, DNAH3, AVPR1B, ARHGAP9, ZNF423, OS9, SUFU, SUN2, CENPF, ALKBH5, RUSC2, RBBP6, FZD3, TCF7L1, MUC16, DCLRE1A, NPDC1, RAB31, TMED1, PTPRF, VDR, INPP5F, PAXX, SCN10A, NDUFA10, PHC2, AJM1, KRT2, INPP5E, NR1D1, ABL1, EMILIN3, FAM117B, NFE2L2, CEP68, CTTNBP2NL, SLC39A5, GPRIN3, LILRB1, PTPN6, PIK3C2B, RAPGEF1, DDIT4, CNTROB, DCUN1D3, EFCAB12, HAVCR1, TCP1, SHANK1, POLK, SPATA6, BRAT1, SHF, FAM170A, HSF5, RSPH10B2, TCP11, NCOA6, MROH7, CEP192, TRABD2B, RAI14, RNF130, OSBPL3, PLXNB2, CPAP, TPP2, C22orf42, NUAK2, TEX15, FRMD5, ZBTB21, DNAJA3, ZNF324B, CHD1, TTYH3, TNFSF9, GANC, ANAPC15, CIP2A, UROC1, EHBP1, SDC3, POU6F1, RAI1, TRIM42, NYAP2, PNO1, MIGA1, SCN8A, OTOP2, CREB3L4, SH3BP5L, NUP205, SHKBP1, MAGEE1, SECISBP2L, ECE1, SLC17A4, GRIN2A, CDK13, TRAK1, SLC4A10, BAG3, CENPA, PHLDB1, ICA1L, CDH26, HCFC2, COL5A1, SCNN1D, SWSAP1, CUL4B, LTB4R2, AXIN1, CHAMP1, NBAS, ADSS1, SFMBT2, CSF1R, IMPG1, AGGF1, FGD3, PTCH2, ZSWIM8, RBM20, ARRDC5, PATZ1, MEI1, DEPDC5, GPR158, CFAP144, EDC4, NEK4, ITFG2, POGZ, LAMA3, PDE11A, TSSC4, KIAA0319, SCN2A, CASS4, XRN1, POLQ, YPEL4, DNAH2, FGD2, C17orf75, CCDC120, NUFIP2, LRRC37A3, ODAD1, FLNB, ELK3, DLG5, CCP110, FMNL1, TBCCD1, PNPLA2, FIGNL1, ARHGEF40, FCGBP, CAMTA1, SLC22A16, MS4A6E, LENG9, KIAA1217, ZBTB40, SDHA, CDK18, TYRO3, PJA2, MPRIP, HECTD4, GPR83, NCOA2, LONRF3, SACK1C, IBTK, EVI5, SUMF1, SDK2, TAF4, RBPJ, MYO15B, MGAT4A, GRAMD1A, ZNF763, SLC7A14, SCUBE1, POU3F1, CACNA1I, HIPK2, PIN4, MAP3K9, SIPA1, OLIG2, KCTD7, SMARCE1, HMCN1, KDM1A, NFAT5, LCMT1, ACSL5, BIRC6, SLC44A3, KHDC4, ADAR, SLC5A10, TMEM209, SKOR2, BORCS6, MAIP1, PKD1, ZNF292, C10orf88, NCKAP5, OSBP2, SMIM9, DHX8, CPEB4, SCN5A, DRD3, PI4KA, PPP1R3F, FRMPD2, ESRRA, ZNF296, KRT25, DENND5A, PARD3B, CREB3L3, GAREM2, ZNF276, CRYM, LOC102724428, SLCO6A1, NPAT, C10orf71, GARNL3, OGFR, ASXL1, PAMR1, IGSF1, NFAM1, ELOVL3, STRADB, HOMEZ, FAT4, LAMA4, OR1M1, RNF44, SLC32A1, CPEB1, GTF2IRD2B, ARMCX6, ZNF318, SASH1, ALPK3, CITED2, PHOX2A, MUC17, NAA16, PPP1R13B, KXD1, TCF3, MED1, TMEM25, STIM1, KIAA1614, TMEM270, CKAP5, ZRANB2, NUP160, ZSCAN18, GSDMD, ZDHHC8, RIPOR2, SUMO1, NDEL1, GTSE1, NFIL3, NOL4L, CYTH4, CACNA1G, FLII, KIAA1671, TEX264, GSPT2, C17orf107, NAPG, SLC4A7, RSPH6A, ZBTB49, PFKM, N4BP2, NR5A2, COQ10B, ABTB1, FAM20A, SLC4A3, TFR2, RIMBP3C, CCDC190, NUP155, MARS2, PCDHGB3, SIMC1, ATG2B, GATAD2A, COBL, GPR162, OR11H6, IVNS1ABP, DYSF, ZCCHC2, DNAJC5, CRADD, SLC2A11, LIMCH1, IL12RB1, PHF21B, SREBF1, TONSL, C16orf96, NKX1-1, MUC4, BCAN, CCDC97, SLC22A15, ANKRD11, HAPLN2, RTL9, ERI1, PNLIPRP2, MNAT1, KCNH8, HEMK2, DBNDD1, ZCCHC8, RNF19B, CNKSR1, NEDD4L, AZGP1, ALMS1, TACC2, MSGN1, PHF14, HLA-DOA, SH3PXD2A, SMARCA4, SCAPER, FAM131B, MT-ND1, USHBP1, MYO1H, NCAM1, LRRC66, ATXN1L, KANK1, PKHD1L1, PLEC, MLLT6, AKAP6, CRACDL, ZG16B, APBB1, ZFHX2, MFN1, CSPG4, SPDEF, EEF1G, RPAP1, BAG6, CDH3, ASH1L, SRCAP, GORAB, SSUH2, GRK1, GGA1, PCOLCE, PNMA1, CHST3, SLC16A5, MAML1, VPS41, DDX55, AMN, ZMIZ2, RNPS1, HOXA10, PPP1R15A, IL1A, FYCO1, WNK1, RTKN, KRT38, CDC25A, NBPF19, PSD4, CCKBR, SGIP1, SPINT1, ATXN7L3, HLA-DQB2, CEP350, TENM2, GNLY, C2CD2L, ELP4, APLP1, NSD3, FSBP, PTGS1, CIROZ, TSEN54, KIF24, TMEM107, CDK2AP2, PRR14, CC2D1A, KRABD3, FADD, SYT12, GLIS3, ADARB2, SSH1, ZFYVE9, TCP11L1, NOTCH1, ZC3H13, LIPE, ITCH, ZNF512, CRYBB3, MRE11, TTLL3, TIMD4, NPAS4, DOCK11, MUC12, SP7, ZNF575, TTBK1, ADGRA2, SUPT6H, KIF1B, UBR5, JPH4, TRABD2A, HELQ, PRMT9, PROSER3, DACH2, GPX4, PGR, INTU, SPOCD1, TMEM150A, TCAF2, USP10, SUPT20H, FLYWCH1, GLI1, TTC3, SENP5, PRF1, SCFD1, PRKAA2, KCTD9, NLRC5, DNAJC17, CEP295, KNDC1, VPS52, GMEB2, KIAA1549L, LARGE1, TSHZ3, PCNX1, ZNF503, LRRC37A2, NEDD1, SLC2A4RG, CEACAM1, PRPF3, BLTP3B, SLC24A3, MAP4K4, GABRB1, TRUB2, FSIP2, SMARCA2, PPP6R1, DDN, RNF225, LSM5, FEZF1, PAPOLG, TFEC, ARAP3, INSYN2B, TNS3, SLC12A5, TNXB, ATP1A3, CD200R1L, PPP1R18, EPS8, MAFA, SFTPA2, POU2F3, SACK1H, NFATC3, SORBS1, LYST, MICALL1, FBXW4, DCAF5, PAGR1, SELENOS, PAN3, ANKRD13B, PPFIA1, AAK1, NUP54, TLL2, ARG1, NFE2, SLC35G4, TSPOAP1, INPP4B, PDE6A, RICTOR, AP3B1, FRRS1, GPATCH4, TSHZ1, RRP1B, GSDMA, TOB1, CAMTA2, PPARGC1A, TGIF2, RBM23, DNASE1L1, SLITRK3, GABRG1, GMIP, DENND4C, PCDHA2, DYTN, FHOD3, CEP131, PER3, TNNI3K, BCL11A, ARFGAP2, KRTAP4-16, RIMBP3B, MLYCD, RASGRP1, COP1, FBXL6, PLEKHA4, SGO1, PODXL, KAZN, PPP1R26, AFF1, AGAP2, GOLGA7B, REV3L, VSTM2B, FASN, INSM2, RCOR3, AMOTL1, WDR97, MXD1, FAM13C, CCR3, TICRR, DHRS7B, TNRC6C, ARHGEF11, ZNF775, POPDC1, ARHGAP31, SLC9C1, BAIAP2L2, TMEM201, PKD1L1, AP3B2, KRT12, OVOL2, SRRM2, RTEL1, EIF6, CADPS2, ENO4, PPARA, GPR150, HDAC11, API5, NOD2, MAST1, FZD1, RASSF10, PEMT, SULF1, FAM53C, ZNF425, LRRIQ4, COL24A1, DYNC1LI2, DRC9, MEST, DHRS7, HCAR2, PXN, TMEM132C, SNX18, CD5, HEG1, MNT, POU2F1, KRT8, ZFPM1, KDM4D, PLAGL2, MARK1, CEACAM5, LRRC8B, TEP1, HCN4, NUFIP1, MUC20, RCBTB1, A2ML1, CROCC2, STK11IP, NBPF9, PRMT3, USO1, KMT2D, LRP4, HMGXB4, TASOR2, TNRC18, ALX4, NUP62, SLC9B2, LIAT1, NDUFA9, KDM4A, ADAMTS10, TRIO, FOLR2, CYP2S1, INTS7, MRPL1, ARHGAP17, BRSK2, PHF21A, ETFBKMT, OAF, OLFML2A, METTL27, STK36, MAP2K3, ERMP1, MAP10, PRRT3, ABCA13, SOWAHA, AMOTL2, CTTNBP2, TRAP1, PSPN, ZFAND6, TRMT13, TMTC2, CENPVL1, TMEM245, UNC13B, CARF, DHX57, LOC400499, CCDC102A, IL4R, MYO1C, SF3B2, RBMX2, DGKK, DNAH5, SIK1, ISM2, BLTP3A, BNIP2, HASPIN, LMNB2, TFAP2B, RTN1, CGB7, KIAA1755, VWA8, TTN, SNAP91, ARHGEF18, PCDH15, JMJD6, MICAL3, TDRD12, SORBS3, BRIX1, RRN3, ZNF365, MTFR1L, WDFY4, CIC, PTGR2, UBQLN4, COQ6, GTF3C4, DNHD1, RAB11FIP5, MT-CO2, MED16, ARID2, VPS50, TNK2, KIAA1549, RPS6KA1, ANK3, GFY, ENPP7, NEURL1, USF2, STRN3, ZNF671, HBP1, NCAN, RFX5, ITPKA, DFFA, PCNT, C1orf50, INO80E, RPA1, OTOG, PNRC2, GSDME, CD4, MTCL1, PRPF8, GALT, ZBTB22, CCDC91, COCH, POGLUT3, CD300LF, NRXN2, EMC8, ZMYM3, YARS1, SP5, LGALS3BP, ITIH6, PRDM16, PSRC1, CCDC121, THBD, NACA, OR10AC1, NYX, ERVFRD-1, SLC13A4, ZNG1F, NUP210, TFAP2C, HYAL2, PKDREJ, EPC1, KIAA1210, DDX5, NSD2, HDLBP, PRDM15, PDGFB, IFRD2, PRRT2, GRIN2B, DACT3, SCAF11, CACNA1B, SCNN1A, TMEM132A, MISP, PPP1R14C, PTCRA, SLC25A26, RBM17, OTULIN, WNK4, ZNF256, ZNF469, AFF4, TRDN, SEC16B, MEX3C, ALK, ULK2, ARID1A, EEF2KMT, ZMIZ1, MTCL3, ALDH1A3, NFE2L3, HSPG2, ASTN2, LAMC3, DOP1B, PTMA, ZSWIM5, CELSR3, FOXA2, PNMA8A, NSF, NAAA, CNOT1, SDCCAG8, STARD10, HSFY1, RANBP3, NES, FLNA, CASC3, FIP1L1, ATXN2, C4B, PUF60, NDUFV3, CEP170B, TESK2, BNIP5, ITPKB, SMPD4, HLA-DMA, VCF1, NOXRED1, GRHPR, GOLGB1, SHROOM2, ACIN1, EIF2B4, IVL, NAV2, CHRAC1, LMTK3, DAGLA, INO80, EXO1, ZCCHC18, COG1, GTPBP3, SNAP47, KLHL18, ELMO2, PMF1-BGLAP, SNTG2, LILRB2, RLBP1, MAP3K2, SSC5D, FOXQ1, TAP2, FFAR1, CNST, NUP133, RSPH10B, ELF1, SEC16A, COL8A2, CCT8L2, SOS1, SALL3, VPS39, HEATR5B, SORCS3, ARHGEF2, CR2, TAF6L, SIGLEC15, SYNGR3, RGS3, MAST3, GYS1, MROH2B, HYAL4, PDZD2, MTF1, KLC3, N4BP1, ARHGAP22, ZFHX3, EPRS1, FGFBP3, OGFRL1, PPARGC1B, EIF4ENIF1, ELK1, MT-ND2, CYP2W1, FCGR2C, SLC23A1, SLC35B2, WBP1, ZBED4, KBTBD4, MLIP, MEF2B, PRR11, MYO6, TRIM71, IL21R, MAP4K2, PDLIM4, NAV3, B4GALNT4, NLGN3, CSDC2, PAX5, LCORL, PHACTR2, CRTC1, NBPF12, TEX55, RAPGEF6, MTF2, DHX37, FRMPD3, DISP1, TMEM132B, MXI1, NOL10, ADGRA3, ELMO1, CYFIP1, ARHGAP23, AQP1, MGA, HERC2, TBC1D10B, BOD1L1, MFHAS1, NXPH3, EIF4G1, LCN8, GRIP1, TSEN34, ZYG11B, FKBP11, PIAS2, PIGP, GRM4, CDHR4, MYO9B, VWC2, LILRB5, EPS8L1, SEH1L, MCAM, IFT122, LIMA1, OR1L1, HJURP, TCF7, KCNK9, CCDC88A, RTTN, CYB5D2, CDC27, AKIRIN2, SPEN, SETD1A, CMYA5, ANKZF1, PLOD1, ZNFX1, DOP1A, PLEKHD1, INPP5J, PLEKHA5, TCAF1, ACAN, ZP1, BICRA, HEY1, PSMB9, COL27A1, HNRNPL, ERF, ATP7A, PASK, HAUS6, TTC5, SH3BP4, XIRP2, RSPH4A, PHF1, ARAP2, CEP126, C14orf93, PRRT4, DACT2, MUC2, NRXN3, KIF16B, SALL1, MARF1, LGI2, KDM5B, FOXE1, ANO8, DYNC1H1, CCNE1, LRRC26, PACS2, SSTR1, ESYT3, ZNF536, PIF1, ZNF488, SAP130, LAMB1, MGAT5B, TDRD1, FCGR2B, ARHGAP45, AQP5, ADGRF3, MUC19, DSG1, COL6A5, ADGRL1, MADCAM1, RTL8C, KIAA2013, CTAGE1, SLC39A2, CREB3L1, CDC42BPA, SZT2, PTF1A, TMC2, FAM149B1, KANSL3, NSD1, DMXL1, SPTBN1, SP8, STXBP5, CASR, E2F7, BRSK1, FCGR2A, ZNF358, MICAL2, SPHKAP, BSG, CDC42BPB, USP31, C2orf81, HSF4, LAMB2, FAM193B, ZXDA, SLC6A9, PRKCG, PLEKHG2, LPIN1, PTPN12, OPN4, BUB1, ARPC4-TTLL3, GCC2, FSTL4, HUNK, UBE2E2, HS3ST3B1, DNAAF8, GALK1, DSCAM, UBL7, ATRX, EVA1B, AKAP12, VASH2, NOPCHAP1, SLC24A4, SIPA1L3, M1AP, SMC3, PRRX1, NUTM2G, SIGLEC10, UBN2, PROSER1, MYRF, MYO10, PNRC1, DOCK6, TMEM38A, MAP1B, MAP2, SCNM1, CFC1, SENP1, NBPF26, TOR1AIP2, KLHL32, PRKAG2, SNX16, HEXIM2, CDK11B, SLITRK2, CBLN3, LRRC37B, CREBZF, BDNF, TECPR1, CCDC142, CLASRP, ANKS6, DGKQ, SLC39A6, MUC22, SCAF1, PTAR1, LAT2, KDM5A, CDC42BPG, APOBEC3B, NFATC2IP, RFX2, ABL2, RASA3, MIGA2, HIVEP1, USP19, ARHGEF4, EXD3, SLC38A9, TNK1, NR4A3, NKX1-2, CRYBG3, ARHGEF25, RDH16, C5orf15, AP2B1, SEMA5B, CEACAM8, KCNK12, ADH1B, TBC1D9, FOXI1, SANBR, ING5, UNC80, INPP5D, KANSL1, NOL11, KHDRBS1, RINL, AXDND1, SLC27A5, NCOA3, CDK12, RAB41, ILDR1, OR4C45, RASAL3, HCAR3, PCDHGC5, WDR81, FOXI3, TP53BP1, CCDC157, FPGT-TNNI3K, CCHCR1, CSPG5, PODXL2, CHTF18, MYCBP2, ADAMTSL1, FOXO3, CLEC11A, ARHGEF12, OBSCN, SULF2, BAZ2B, DNAAF2, ATPSCKMT, RASSF9, EPS8L2, JAZF1, PLA2R1, PRSS56, SRRM1, SLC35H1, NHSL3, ADGRG4, NDUFS3, IRAG1, BBS4, KDM5D, DNAH1, CNTNAP3, PIRT, GSDMC, TNS2, MAP3K11, RHCE, TRPA1, ZSWIM4, CNTLN, BMAL1, KCNU1, NHLRC2, POU4F3, SPATC1, CHTF8, FANCA, KANK2, KRT4, GLI2, NR1H3, TTBK2, SBF1, CALHM3, DLC1, GPR148, RCBTB2, ULK1, TPH1, TARBP1, CCDC40, CYP27C1, LBP, DCAF8, POM121, MTNR1B, DDB1, WBP11, NOL6, PER1, LILRA2, EXOC2, WSCD1, PPFIA2, CAAP1, NCOR2, SLC2A9, SUSD3, IL6R, DCX, JCAD, OLFML2B, CDH5, PGBD3, CTDSPL2, MAGI1, SNAPC5, DCAF13, TBX5, POGLUT2, ZNF804A, CDH23, VWF, TOP2B, DDX39B, HEY2, SYNGAP1, KLHL17, EMC6, NUP153, AKT1S1, KMT2B, DMRT1, KIF26B, LRP8, PIP5K1B, KIDINS220, EVC, NAT9, GSE1, CCDC88B, UFL1, ATF7IP2, SETD2, RAVER1, ZNF236, PELP1, NOM1, CLYBL, FGD5, DCTN1, PDE4A, LRFN3, CFAP74, TINF2, UMODL1, AHNAK, RAB11FIP1, SEC61A1, ZIC5, TP53RK, PADI3, TGM6, LRBA, ETFDH, HAT1, CROCC, LSMEM2, NIPBL, SPATA31C2, OR6C76, ZNF415, AKAP1, SPATC1L, PRDX3, SVIL, OR14K1, TMEM51, ZFP28, DNAJB5, FANCG, NAT10, WRAP53, FAAP100, TMEM248, PLXNB3, UNC79, TCTN1, MTA1, FPGS, RHEX, ASPSCR1, MGST2, CYB5R4, TUBGCP6, AKAP17A, GAL3ST4, SACK1G, SMG5, HEATR5A, SLC44A5, ACP7, RABGEF1, NRP2, KHSRP, ATP12A, MAP3K10, PPP1R37, FCHO1, GPSM1, PNPLA1, UBE2O, SRCIN1, PTCH1, RHBDL3, PDE4DIP, DPP10, FAT3, MAPT, PRR27, PATL2, APBA1, HNRNPDL, RAB44, RTN4, PRR36, DNAJB1, PHKG2, PPP1R12C, ZNF264, ONECUT2, SYN3, PCBP3, PARD6G, SYCP2, PCDH8, VXN, EYA3, SIX5, TRRAP, GNPTAB, KCND3, GLIS2, RYR3, LRRC61, ZUP1, PLEKHG6, TGIF2-RAB5IF, USP36, NBPF20, VWA2, RPRD2, NCF4, GRAMD1B, TAP1, RAPGEF2, STIL, KCNV1, NID1, OTP, DMTN, SIX3, GPR179, PKN2, CD55, TDRD9, TMPO, DCAF6, CLEC16A, PLEKHM2, WFDC11, ADGB, CABS1, JPH1, LRRIQ1, GRIK4, VPS37A, CNOT3, CR1, TNS1, KLF16, TOX4, HMX3, DDTL, RUNDC3B, NBPF10, MACF1, AGBL5, SOHLH1, PUSL1, PTPRG, CD6, PDGFRB, GLB1L, HLA-DRB4, GCDH, KIFAP3, PKD1L2, CCDC88C, JMY, ESYT1, NBPF14, CNNM1, ALG13, ETNPPL, TBX3, EHMT2, SPECC1L, C6, HSD17B7, HTT, HOXA2, MT-ND4, VWA7, SLC24A1, MBD6, WWC1, WDR44, FHIP1B, ADAMTS6, TREH, KASH5, FBRSL1, SASH3, NUB1, ADH1A, CDC42EP1, TBC1D30, PLXNA3, CEP162, MXD4, GJA5, SYT7, NEBL, MGRN1, KCTD16, MED12, CDH6, PTPN23, CELSR2, ACSBG1, ADGRB2, CHD7, MBD5, ADAMTS14, MUC5B, MXRA7, SETX, GIGYF1, ECT2, ZNF521, ARHGAP32, CBLC, HES4, CLU, SEMA4F, ARPP21, IARS1, NEU4, SHANK3, CCDC74A, PPFIA4, RIPOR1, ERICH1, SNCAIP, INTS11, PGAP3, ZFP36L2, ERRFI1, TRIM8, PTPN13, CMTR1, SLC26A5, CIAO3, SALL2, ST14, CSMD3, COL8A1, DENND4B, CHRNE, SF1, DACH1, GAB2, SPEG, GLS, BRWD3, SACK1D, ORC1, WEE1, CCNL2, HECTD1, FDXR, CGB3, UBN1, BARD1, PHIP, FDFT1, SLC35G6, GARIN4, STXBP5L, RGS20, MCTP1, TPH2, G3BP2, TAF6, SNX31, TBC1D9B, PNPT1, KCNH4, RSAD1, LILRA5, RFLNA, PRRC2A, LIMD1, RBPMS, EEF1B2, DCHS2, RBM14, RGMB, PXK, PDZD7, HS6ST1, NKX2-4, PTGIS, TACC3, CYP4F11, ASXL3, NCOR1, EPB41L4B, MIA2, GAB4, TRAM1, C13orf42, CCDC87, ZBTB24, NCAPH2, MTCH1, PODNL1, SPATA31C1, NKX6-1, KYNU, SKIDA1, PLXNA1, KANSL1L, CEP78, RUBCN, NSUN4, PAK6, ECI2, SP110, MUC3A, LRRC37A, MN1, PALLD, MAGEA8, C4B_2, EML3, RELA, PROB1, IMPG2, ZZEF1, PCDH20, DDX10, MTERF3, ABCC8, CRTC3, MXRA5, SELENOV, DDX28, TEX2, ADRA1B, TBC1D16, FAM186A, FAAP20, ZXDB, PCNX4, UTY, NUTM2F, CASP8, PPP1R12B, AGAP3, CCM2L, PHF3, MEF2C, NRBP1, TMC8, ABLIM2, ADGRD2, ASIC3, ZHX1, SACS, KCNQ1, TBX19, POF1B, HNRNPA1, RERE, AKAP11, USP40, ARMCX1, TC2N, MDP1, ARHGAP30, CUX2, TEX44, CFC1B, EMSY, THRAP3, CLSTN1, DCPH1, MCM9, SPEF2, CCDC116, HNF1A, TCF20, BRWD1, CNOT12, SKIC2, LARS1, IZUMO2, RHBDD3, SORCS2, TBXAS1, RELB, BRD4, GRM6, SRRM4, BSN, DMKN, STAG3, LRRFIP2, PRX, UNC93B1, PIGR, ERP27, ANAPC5, C3orf22, EIF3M, ZC3H18, ZNF277, EYS, OTOGL, FAIM2, DST, SOX8, ADCY4, CDCA2, SCARF1, ACOT9, NOMO1, MST1R, CIMIP2C, GARIN5B, KIAA0586, SPATA31G1, GRM8, PLEKHG5, SHCBP1, OR56B1, KAT14, ZDHHC9, DIDO1, PIK3C3, MAML3, TEX101, WRN, SLC25A12, EFR3A, PTPA, FARP1, GYS2, DCLK1, FMN1, FNIP2, SNX29, SYTL2, PLS1, NETO1, SEL1L3, CABIN1, LHX1, TTC31, NOMO2, MAP7D1, DKK1, CALCOCO1, NAP1L3, MED12L, SBK3, APC, XKR5, NFIB, RLF, LCP2, RNF157, ST3GAL6, RASGRP4, SORL1, PSMA1, PLA2G2C, NAPRT, TMEM184B, RYR2, CRYAA, COX19, CCDC150, SLC45A2, MAFB, PLEKHM1, DISP3, ADGRG2, MAP3K6, GLCCI1, TNIK, SNPH, HTRA4, NFIA, MRPS30, NOX4, B3GALNT2, TNFRSF21, MTTP, POM121C, FHIP2B, ADCY6, SERPINA11, HMCN2, IPO8, ATP10A, TMEM255B, TMEM132D, UGT2B10, SLC4A1AP, PRLR, DCDC1, SUCLA2, NHS, SLC35G5, HSD17B11, CCDC198, C9orf152, ITGAV, MUC7, JPH2, GRM5, ABCC9, WDPCP, CD68, CDH7, VSIG2, NHSL1, SAMD8, NPY4R, ZNG1A, IGSF22, IL12RB2, STARD9, UBAP1, TANC1, REEP2, CNTNAP3B, ICE1, AUTS2, TBPL2, ADGRF4, PTPDC1, PIAS3, SEC14L2, MAST2, EPPK1, RMDN2, DMPK, CRAT, ZNF621, WDR37, BTBD8, SLC43A2, SYT3, HLA-DQB1, PCGF1, PRDM2, PICALM, ABCA7, ARID4A, DUSP9, APAF1, CIMIP1, GAS2, MYO18A, USP29, CAMSAP3, NECTIN2, CCSER2, GPR137, BRD7, NTRK1, MBNL2, ZNF106, SLC2A14, NLGN2, CLIP2, ZNF581, IDS, DNAJB4, RNF19A, MFSD6L, FNBP4, ADGRG6, ASXL2, MERTK, F2RL3, TCF12, ANKRD31, ZFC3H1, TWIST1, CD200R1, HYCC2, RHD, NOMO3, SRRM5, COBLL1, FBXO10, RRP8, ACSS1, KANK4, PCNX3, TFAP2E, CACNG7, GPHN, HYDIN, NR3C2, VEZT, MTSS2, SCARF2, OR6B3, PLEKHA7, TTC34, SMG9, MAN2B1, NCK1, OR1J2, MYO16, TFAP2A, LAMB4, IKBKE, PLEKHG3, VPS13B, GCM1, MCC, CPAMD8, UPK2, ZNF526, CABLES1, YAE1, MORC4, CHRNA2, DNAH6, GGNBP2, PCDHGB7, URGCP, DISP2, SDK1, ZNF703, CSMD2, ELF4, CRYBG2, PRTFDC1, VCAN, NFKBIA, ZNF717, C4A, PPCS, THRA, SH3TC1, C2CD3, BPIFA1, TEKT3, BNIP3, B4GALT7, KRT7, DPH7, VEGFB, C1orf162, STARD8, ENTREP2, TEPSIN, NEK10, HIVEP2, PHB2, ARAP1, PKP3, FDPS, PPP1R21, EDN2, SOBP, FCRLA, RIMBP3, SNX11, LCA5, LRIG3, HPS3, INO80D, ITGB1BP1, EXOSC2, BAHD1, DCHS1, ENAH, C17orf100, MROH8, PPP2R3A, TREX2, TSC2, UNK, CNTN1, SLC14A2, ZNF646, LRRC7, BCAS3, ITGA4, VWCE, FBXL17, TLE2, NBEA, VPS13A, ELMOD1, TMEM63B, SLC10A4, CYP4F8, ONECUT1, RANBP6, FUBP3, GPATCH2, MUC6, CCL19, MUC3B, PTPRS, PCLO, SCN1A, RP1L1, SCRIB, RTL1, ROBO1, CISH, PRPF40A, CCDC117, CCNT2, TET3, LRTOMT, ITPR2, VARS1, NEUROG2, CDHR3, EMILIN1, PLCB3, KRT15, TMEM59L

Column: 41598_2017_5960_MOESM5_ESM.xlsx-Supplementary_Table_5-Unnamed_139
Caption: (PKSP) search to identify novel putative substrates of these kinases. The resulting search produced 1234**5**  Supplementary Table 5
Genes (368): CNTNAP2, CORO7-PAM16, HELQ, TMEM132A, CADPS2, ZBTB49, DFFA, AGAP2, PLAGL2, RNF169, ONECUT1, COP1, DHX57, SYN3, HSF5, DDR1, MCTP1, PNO1, CASS4, C20orf141, C2CD3, STK36, CEP295, PAK6, FOXI3, TFAP2B, KLF4, GAK, LMNB2, SNTG2, TMEM39B, ATRX, GSK3A, OS9, FLYWCH1, TRPM3, SEMA6B, KIF5C, SOX11, ARHGAP20, TNRC18, ARMC2, PPP1R15A, CHIC1, FRMD4A, PROSER1, UNK, ARHGEF4, NFAT5, RLIM, RTL9, CCDC71, MAST1, APC2, SLFN13, TEP1, TMEM45B, HOXA11, WWC2, CLMN, ACBD5, TNFRSF1B, USO1, SOX13, BCAR3, ASXL1, SLC4A3, RET, EIF4B, DENND4B, VPS52, CTTNBP2NL, ATXN7L1, THAP2, ZNF212, FGF10, CEP126, TNKS2, KIAA1614, CFAP97, SYNE1, TFAP2C, TFAP2D, SLC29A2, MLPH, BMAL1, ANKHD1, RPS13, ATOSB, ZSWIM8, CEP43, ANKHD1-EIF4EBP3, ZNF532, DUSP8, BMP10, MEPE, ZNF318, TICRR, RBM15B, ARHGEF10L, GAB3, GARNL3, CNOT11, RELA, AGFG2, TTC28, KCNA3, NDUFA10, KRABD3, DAB2IP, SPEN, KANK2, ITGAL, PLCB3, MAN2B2, KMT2D, VWA8, FPGT-TNNI3K, TLE3, SOX8, BLTP3A, LPIN1, MAP3K21, CDKN2AIP, IRAG1, C17orf107, SYNJ1, DYNC1H1, HEATR5B, ARFGAP2, EPHX3, KRT17, GIPC2, KSR2, DDI1, NUP133, EIF3CL, TUBA1A, ALPK1, SHKBP1, GCN1, MSANTD1, PPFIA1, YAE1, PIEZO2, SATB2, KLHL1, DOCK8, MUC16, TCF3, ARHGEF25, ARHGAP39, WDFY4, SPHK2, CDCA2, SRRM2, CAPS2, TSHZ2, ZDHHC8, IL4I1, MLLT1, MDP1, NUP62, SRRM1, PCDH11Y, MYO18A, TEX2, LRIT2, ARPP21, OTOGL, IFNGR1, SOX4, APC, TRO, ZNF503, PIGR, REV3L, FCRLA, EFCAB12, SHROOM3, PRICKLE1, GRK1, CHPF, GOLGA7B, SUB1, NFE2L3, LDB3, PITPNM3, VWCE, PPARGC1B, GSX2, NIBAN3, AFF3, UFL1, TSKU, ITGA9, OPN4, COG1, MORC3, ERP27, CASP8AP2, RIPOR1, NINL, RAPH1, ESRRA, BAHCC1, CDH9, FOXO3, SACK1C, CREB3L3, EPN3, CAND1, FASN, SETD2, ARMCX4, HIRA, DCAF8, HECTD4, ASAP3, BRWD3, COL23A1, CORO7, PCNX3, DNAAF8, CENPF, EPS15, PABIR2, CFAP77, GJA5, MAN2C1, PPP3CB, CUX2, FAM186A, YTHDC1, TNRC6C, ARFGAP3, ESYT3, ZSWIM1, ARID1B, ZNF106, ZMIZ2, ZFP36L2, NAB2, SYN2, KIF21A, TRPS1, TCTN2, ZIC1, FCHO2, PRDM4, ARID4B, WWC1, CD6, FAM53C, CDSN, NFKB2, PHF14, TNNI3K, ZNF512, SEMA4B, HIPK2, NDEL1, ZNF827, DUSP7, SZT2, GINS4, PPP1R14C, SIPA1L1, ARL6IP5, KASH5, UTRN, WWC3, STRADB, PNN, CSMD3, MAPKBP1, ST3GAL6, CMYA5, DLGAP5, RNF135, NPLOC4, MPRIP, SYNGAP1, RPGRIP1, WTIP, ITGAV, NAP1L3, POLG, CHD1, GLI1, BRD3, PAGR1, UBE2O, NLRC5, MEX3C, MYC, KIF1B, LSG1, EDC4, TFAP2E, USP38, NAV2, AHDC1, CHGB, ADAMTS14, TBX21, SMG9, LGI2, SP8, ANKRD17, SNX31, LRIG3, RELB, CUX1, TCOF1, PLA2G4C, RNPS1, EZHIP, CREB3L4, KIAA1549, RSPH9, NR2C2, NUP88, MEI1, PROSER3, TFAP2A, TASOR2, WDR81, KLHL18, AHCTF1, MED13, TMTC2, FASTK, DHRS12, DAGLA, FAM149A, EPHA10, APBA1, DMXL1, SLC25A42, TRPM1, LMNTD2, SP4, PKP3, GLI3, EIF3C, APBB1, PRR36, KCNAB1, NFE2, BCR, POU2F2, PCNT, HEMK2, SHE, PTPN12, FUOM, XYLT1, TBC1D10B, EVC2, BTAF1, ASB14, ADD3, HYCC2, PSMB9, ZFYVE26, EXTL3, PDLIM2

Column: 41598_2017_5960_MOESM5_ESM.xlsx-Supplementary_Table_5-Unnamed_140
Caption: (PKSP) search to identify novel putative substrates of these kinases. The resulting search produced 1234**5**  Supplementary Table 5
Genes (540): FAAP100, SAMD4B, COL6A2, MUC3A, CCDC87, CEP126, TCOF1, SRRM2, VSX1, MAP4, ZFYVE28, PNN, MADD, BBX, PROM2, HEATR5B, PLCB1, UIMC1, NCKAP5, CDH23, NPRL2, IGDCC4, PPP1R12A, EIF4ENIF1, TCF20, OXER1, MED22, MUC21, FGF10, GABRE, MXI1, ZNF280D, C2CD5, WDR64, MEDAG, APC, HSPB7, XRRA1, USP31, SNX18, SPG11, DEPDC1, DLX3, CFH, PDZD8, RNF19B, PTCHD4, CYB5R1, CHD9, VASP, SCN8A, CADPS2, OLFM4, CTDP1, YTHDC2, NCOR2, ARNT, PRDM2, OCRL, MRC1, CEP164, PDZD9, SESTD1, SPN, RGS22, RNASE11, KCNU1, PCNX2, ANK3, PLEKHH2, ENTHD1, SLC35G6, NUSAP1, MROH8, BRWD3, IFIH1, FAM149A, SETD1B, PIEZO2, FNIP2, CCDC7, DMXL1, NLRP1, EPB41L2, SKI, SEC24B, MYO15A, MAGEA10, SPACA7, NEUROD4, ZDHHC5, RAPH1, TSSC4, FASN, TOX4, EMSY, KIAA0586, PATJ, ZC3H12C, VIRMA, DOCK7, MTF1, TRIM69, KIF17, SPTY2D1, TTC38, REXO1, DPH7, FDFT1, LRRC37A2, TOPORS, NUP155, ZFYVE26, NRP1, CIP2A, SMIM18, KIAA1614, BAHCC1, PATZ1, HOOK3, KIF3B, MORC1, SPATS2L, ARHGAP35, ANK1, HDX, OLIG1, MEI4, CFAP20DC, PCGF3, TPCN1, AKAP13, C5orf15, CSF1R, ISG20L2, ITGA2, ZFHX3, CLIP1, KIAA1755, INPP5J, TENM4, HEXA, AHR, GON4L, LRRC37A3, PDGFRB, PERM1, ARHGEF4, NPAT, IFNGR1, RNPS1, RIPOR1, DEPTOR, RNF157, PEX3, OR14A16, KIF5C, NOM1, NCKAP1L, ARHGEF10L, LRRC37A, KIF15, FSIP2, RNF19A, CNTN5, ARHGEF1, GTF2IRD2, GRB14, FANCD2, PLCH2, LDLRAD3, SORBS1, MARF1, CUL4B, DDTL, TPP2, GTF2IRD2B, ASH1L, PAX8, TBC1D15, ATP10A, TATDN3, RASSF6, NR1H2, SLC22A15, WWC1, NHSL3, PCDH20, WNK4, LRRC9, DOCK6, FOXR1, TMEM63B, LRRC37B, HOXC12, LAD1, KNDC1, ATAD2, ZFYVE16, TMEM216, LMTK1, STON1-GTF2A1L, DCAF8L1, THOC2, DNAJA4, MYO15B, ANGPT1, NAP1L3, WNT9A, SETD5, CFAP97, PHKB, A2ML1, ARID1B, NFE2L2, RTN4, ARHGEF11, LPO, PTPRZ1, ITIH6, KIAA0319, EIF2AK1, GLI1, FAT4, MLH3, OVGP1, WHRN, KIRREL3, GNAS, HSPG2, ZBTB22, CDH7, CDCA2, NIBAN2, BDP1, RBMS2, SNX33, KLHDC7A, STK10, DECR1, ARHGAP23, RALA, FCHO2, FXN, PEG3, VPS52, APPL2, MUC16, HTR2A, DCAF6, GSDMC, SACK1H, SACK1D, LRTM3, MAST2, POU2F3, STAC2, TRAF7, FRYL, MSL2, BEND5, ANKRD33B, NBEAL1, BIN2, TBX3, PCM1, MUC12, SLC35G3, SLC66A3, THOC5, RAB11FIP5, MAP3K1, PTPN13, TAOK3, OLFML2B, UBFD1, DMWD, ARHGAP6, UBXN4, TMCO6, CPAP, SPATA31G1, NINL, CCDC186, CUX1, TTC5, DCAF8L2, SPEN, XPO4, MPRIP, ZXDC, DMRT1, CCDC54, NRBP1, PRUNE2, NAV2, ELK4, SOX5, STARD10, SGO2, PPP2R5C, NUP85, TTLL4, POU2F2, ZFC3H1, ZNF318, NHSL1, HEG1, LRIT3, ACVR1, CFAP47, NUP188, CALCOCO1, HUWE1, CCDC14, KCNA3, NR1D2, CHAF1A, EHMT2, USP28, MICAL2, SYN2, NEB, TBC1D16, NFKBIA, WBP4, MROH7, MAGEC1, ANAPC5, AGTPBP1, CCNT1, PEAK1, ANK2, CAMSAP3, GUCY1B1, KCNMA1, MMP9, RTTN, ADGB, CRTC2, OR5V1, SLC26A8, VASN, FNBP4, RBP3, GREB1L, BLTP1, SMARCAL1, MTA3, PTCHD1, APC2, VDR, SP9, ANKRD62, XPNPEP1, HMCN1, GATA1, PKD1L3, ZFP2, ASB14, PNPLA6, AP5Z1, ISG20, BICD1, RIMS3, WDR90, ATXN7L1, GREB1, TNFRSF1B, FBXO34, RUNX2, SYTL3, ANKRD34C, SEMA6A, SCN3A, CDHR3, CLTC, USP15, NSD1, SSH1, COL14A1, CCDC120, DSCAM, LMX1B, MDGA2, TESK1, NUP153, SLC14A2, VPS35L, EFNB1, IRF1, LIAT1, PABPC1L, PPP1R15A, STON1, INPP4B, CLCA4, PPRC1, GPR88, ZNF407, RS1, PTPRQ, PPP2R1B, PIK3C3, RIPOR2, RABGAP1, MEOX1, CEP295, DDIT4, GIT2, LRRC61, SORCS3, IL16, ASXL1, SYNPO, TC2N, DPY19L1, ANKRD13B, USP36, SLC2A2, TNRC6C, ANKHD1, PCDH12, PAK2, NR3C2, THBS1, MED15, FRMPD2, TNFRSF21, STAG3, NAPEPLD, COG1, RAB9A, RASSF4, CDK16, WNK1, SAMD4A, ATXN7, PHACTR1, AP3B1, KLHL32, ERMARD, TNIK, OLIG2, RNF182, BLZF1, MROH2B, FRMD4B, MXRA5, SMCHD1, BSN, PALD1, EIF4B, PIAS2, C4orf50, ZBTB39, TMEM145, ZNF703, FAT3, GPATCH2, ELF1, CUBN, HOOK1, ATP6V0A1, DSPP, TCF3, NOBOX, TOR1AIP2, SOX11, PLCB4, MYO16, DAB2, HOXD9, TMEM214, SPICE1, IQSEC3, MMUT, MAP1S, RAB9B, KANSL3, SHANK3, RYK, GPR180, SLA2, DHX34, AJAP1, ARHGAP10, MACF1, ELMO3, MED26, FRMPD1, PCBP2, TLN1, TRIM6, DUOX2, RB1CC1, AP2A2, NAPRT, ARHGAP21, WNK3, SLC35G5, ABI3BP, HSPA4, UVRAG, MUC2, KLHL34, C14orf119, RPRD2, MLIP, BMPR2, TRIM24, SPRY3, NPAS1, IMPDH1, TRMT5, ZFHX2, DYRK1A, IMPG2, CHFR, C6orf136, FRY, BICD2, PRICKLE1, NFASC, DCAF8, ERICH4, NAV3, MUC17, UMAD1, MISP, TRAF3IP2, CCDC18, CBX2, PIKFYVE, PKP2, AOC1, PHLPP2, CNTLN, KIAA1328, SLC7A6
